Paper: PMC9934631 (part 3 of 4)
Gene lists read by software from the paper's tables and supplementary files (Rummagene). Names were converted to human gene symbols, whatever the organism studied; row order is not kept.

Column: media-11.xlsx-C_CHIR-gene_id
Caption: number of eQTL pairs = 2,025 Vehicle; 2,075 WNT3A; 1,961 CHIR (Fig. 3C–D, tables S10–**11**)
Genes (1440): NUP88, CLSTN2, MTPAP, COA7, ARNT2, GSTO1, LYRM1, C15orf40, NSUN6, SH3BP5L, INVS, RGPD8, FHOD1, CALM3, NOTCH2NLB, LRWD1, TRIM45, LBH, LRRC37A, CCDC127, NAAA, SKP1, SYT14, PROCA1, ABCC9, CHMP3, MAP2K2, ATPSCKMT, ACOX1, ZNF696, KIAA0825, TMEM14C, PJVK, RMI2, ZNF587B, CNTF, FGFR4, PRSS55, FPGT, LEPR, PTAFR, MSH3, APOBEC3F, LHPP, UCP2, TRIOBP, COL16A1, PRKD2, GPR108, RPAP1, CABLES2, ARHGAP26, CABCOCO1, GTF2H2, ALKBH3, TLCD3A, CASP8, TTC27, TMEM254, ATRAID, SYT3, ANXA5, IL2RB, GPATCH2L, ALS2, STK32C, POLE4, C6orf62, PSMB5, ERC2, ZNF550, FBXO32, SLC16A13, DDTL, ITGA9, IRAK1BP1, NAA80, NAPRT, ALDH8A1, MRPS21, AKR1C1, TSPAN33, GRTP1, MCM9, ZNF492, WIPI1, PDZRN3, HADHB, TMEM38B, PLAAT3, SETDB2, POMT1, ACTR1A, SLC25A43, SCART1, H2AC13, NUP160, GTF2H5, AXIN1, FAT2, PRPSAP2, F8A3, ABL2, SVBP, XPC, RPUSD3, SYT5, MFGE8, LIN7A, SPIDR, MICALL2, FNTA, B3GAT2, UBXN2B, EXOC2, AQP11, ENO4, HSPA12A, DCAKD, ASB12, CCDC159, IP6K2, NECAB2, HPCA, KRI1, SMU1, ASRGL1, BTN2A2, CCDC188, AARD, SHTN1, CASP7, NPM2, MANBAL, CRYZ, ADH5, TOMM40L, POLI, CXCR6, HAUS4, EIF2AK3, MPLKIP, NUAK1, UNC5CL, A2M, NATD1, NBPF26, TMEM232, LRIT3, DNA2, MTUS1, OAS3, SYN3, EFL1, QRSL1, SLC26A7, DMAP1, MBTPS1, UXS1, NDUFB2, ZNF626, SART3, EXOSC1, PPIL2, GLE1, THY1, ARNT, ZNF100, BCLAF3, CIROP, ARPC5L, PIMREG, HELB, RPL36AL, SLC35A5, HAUS2, BORCS7, DDO, COLEC11, NMRAL1, TSEN2, F8A2, OGFOD3, WFIKKN1, TET2, DISP2, GPX2, ADAM32, PRAG1, HPCAL4, ULBP2, ACSF3, GPSM2, PAPSS1, ORMDL1, ACCS, C2CD5, CHL1, MTFMT, LRRC34, SIRT5, DUS3L, PTGIS, TRIM66, MRPL27, CAPN2, NOTCH2NLR, FEZ1, CCR1, KNDC1, PPIE, ERVK3-1, TOR3A, CEMIP2, CKMT1A, ITGB3BP, VMA22, THBS2, SCN2A, LRRC37A2, DHRS4L2, ULBP3, ACP6, RHPN2, ABHD12, LYNX1, ZFP30, NPR2, NUDT14, IFFO2, CADPS, IL12A, SETD9, PEX6, RDM1, FAM194C, CAT, TACR2, ARR3, ETFRF1, SHROOM4, RIT1, RASGEF1B, ROPN1B, GALNT3, NPIPB11, RPS23, FTSJ1, VTI1B, PIGB, MED28, GNG12, EFHB, RBM43, DCAF16, CCDC32, CYP4V2, CCDC57, C4orf54, GABRB2, CTBS, RBMX2, RHBDL3, MXRA7, SPAG1, DSC2, S100A13, H3C13, MROH6, RHOQ, FBLL1, AHCY, NECAB3, SLC5A6, CENPW, PCDHGA6, GPC1, LONP2, GCFC2, CHURC1, MMACHC, YTHDC2, LGMN, KANSL1, THNSL1, SPDYE13, FAM227A, WASF1, TOGARAM2, DNAH7, CMTM3, MRPL42, TMEM258, PIM3, DNM3, ABHD8, GLB1, CLN8, AP3B2, TMPRSS11A, DYNC2I1, PNCK, STEAP2, TNFRSF13C, TBC1D8B, MTCH2, IRAK3, GINM1, TAS2R31, FURIN, SAXO2, PLXND1, ZNF253, ACTR8, VAPB, DNPEP, NOXA1, OSBPL3, TBCK, LY6G5C, MADD, NTAQ1, IL17RB, MYRFL, MECR, TK2, PRH1, PABPC3, LYG2, ABCB4, SLC9C2, KANSL2, TTC32, DDX60L, RNASEL, WDR31, NMRK1, KIF6, TRPM4, SCARF1, DHRS7, NUDT2, NUDT13, CTSO, ENDOG, SLC25A51, NAA16, CATSPER2, SSR1, ERICH6B, PXDNL, SPATA22, STK3, FYB2, SGIP1, ZP3, PIGG, SMIM3, LILRB3, AP3M2, NCKIPSD, IGFLR1, BDNF, BPHL, HLA-A, TES, ATP10A, SAP25, BST2, ACAD9, CYTH2, VPS16, SLC28A2, HAPLN3, PM20D2, PANX2, SLC19A3, GOT2, TMEM243, AGA, METTL17, VEGFD, OVCH1, LGI2, RAB15, NDUFA6, TRAPPC4, NUF2, WDR18, PRKAA2, CYB5R3, CNKSR3, LDAH, RITA1, PRMT7, GSN, NPY5R, LRATD1, C5orf63, DNAJB12, HFM1, ADA, HLA-F, PLCB1, VMA21, PLEKHG5, PWP2, NPS, ACER3, CLHC1, TMPRSS11D, ALDH1L1, SELENOF, GPR171, LTBP3, ERO1B, ABCA12, EIF3C, NPRL3, TFAP2A, DNAH6, EPM2A, STAT4, MICA, CTSS, ZNF682, LRPAP1, CMTM1, CPT1C, AKNAD1, ATP10D, RFT1, ZNF25, CCNDBP1, SNX16, HEBP2, POMZP3, CDS2, MRPL51, FCGRT, TRANK1, GOLM1, BKGD, PIP5KL1, NDRG3, UMPS, IFT46, GTF3A, CYP2E1, NAPG, PPIL1, CHRNB1, SHPK, SIRAL2, ARFGAP3, EFHC2, ZNF304, DDX20, ACOT4, SCAMP5, ZSCAN21, AMH, RAPGEF1, MED21, CDC42EP5, SHROOM2, GUCA1B, KLK14, STK39, ARAP1, LPXN, COG6, SPIRE2, CLCN4, PDE1C, TAF1C, SLC25A41, ENGASE, XXYLT1, OSGIN1, CFAP58, MMUT, PDCD6, RIPPLY2, ANXA7, CDK10, SLC1A6, INTS1, ULK4, ZNF500, PCOLCE2, EIF1AD, POFUT3, C1orf50, CD46, MLXIP, SMC4, PAX8, ZFAND4, MC1R, IFI27L1, RAMAC, MROH8, FAM135B, PSTPIP2, TRMT61B, CDHR1, FLYWCH1, NME6, TMEM59, CCDC122, CLBA1, APOC1, PCSK1N, TP73, TXN, LARS1, H6PD, TMC5, SPRED2, CCDC116, PUS10, SEC14L1, SNAPC1, NPNT, CRYBB2, STK4, NVL, CAMLG, BRCA1, CHST15, KHK, HSPG2, THSD1, ERCC2, ALG11, GRAMD4, KCNK12, FDX1, ZNF415, KNOP1, FPGT-TNNI3K, LCA5L, TAFA3, IQCB1, ERV3-1, PKDREJ, RPL29, DNPH1, GNAL, CDC34, JAG2, CPSF2, OTUD3, ZNF713, ZSCAN23, METTL27, POP5, DEMA1, NUDT10, PSMD5, GSTM1, AKAP3, L3HYPDH, LCLAT1, SLC41A2, LONRF1, PDK3, RBM18, STK36, C1orf216, ARTN, RBM19, P3H3, TOMM7, SURF1, TRIM32, AJAP1, RCN3, ENTREP2, DDX55, MRPL43, NAGA, CEACAM1, OSBP2, ZNF845, MASTL, MCM6, WDSUB1, LILRA6, SCN4B, NELFB, ULK2, KCNIP1, MYO1G, DAB1, SLC22A23, CNTN4, TDP1, SLC18A1, HYCC1, CEP41, KDELR2, AQR, SRP72, SYCE1L, GPR161, TTLL4, CSNK2B, PLEKHA7, NT5M, RBCK1, ZNF232, HEATR1, SLC18A3, RABEP1, TRABD2A, NPIPB13, CORO7, MTG1, LZTR1, ADAM11, CNN1, CYP4F11, C19orf53, BEX2, ENDOU, VN1R1, SCAPER, DNLZ, TRIP4, PPCDC, TMEM26, CXCL16, UFSP2, LPAR4, CLDN4, RBBP9, PGAP6, SRD5A1, ZNF135, SERPINB10, SNAP29, IL17RD, VAT1, PIR, TTC23, HRAS, C14orf119, LIX1, DDX10, ZNG1A, XRCC1, FAHD1, NTPCR, ANKRD53, RIOK2, FN3KRP, STYXL1, ZKSCAN5, ZNF215, C6orf118, CCDC7, MGAT5, LRRC23, MZT2A, FZD7, MLC1, FAM53A, C16orf96, UBA6, ZNF747, IL27RA, NOSTRIN, FOXRED1, KDSR, DENND2A, SAR1A, MBIP, SH3PXD2B, ZNF568, MRPS7, DDT, MRFAP1L2, YBEY, ASL, CTSK, NAA38, MRI1, MEIOC, RNPS1, OSGEP, ZNF514, EXOC3, GAB2, NSUN4, TRMT9B, SLC27A6, SLC36A1, AP4B1, WDR86, TMX1, CCDC171, NPIPB12, GATC, PILRB, HSPBAP1, PDXDC1, ARL17A, FRAT1, GP6, HPR, CHST3, CNKSR1, EPS8L2, ALG1, SPP1, NLRP2, PIN4, MORN4, IFT88, HLA-C, SLC35C1, SH2D1B, LGALS1, ZNF211, RBM23, SREK1IP1, EBPL, MAPT, IVD, YIF1B, DHFR, MAEL, NDRG4, MRPL39, ALDH7A1, RAPGEF3, TOP6BL, TOX2, MAP6D1, PPFIA2, XRRA1, TRIM5, LANCL3, RAB29, SPATA7, SRGAP2C, PCDHB8, S100A16, ZNF786, WDR47, AFG2B, ITPRIP, PRH2, TMEM8B, DZIP1L, BCDIN3D, FNIP2, ANKRD18A, PLGLB1, TEX261, PTGES3L, LRRC43, CARS2, AK9, ZNF320, AS3MT, METTL26, TPST2, TPPP, DCXR, CAVIN1, CTXND1, MATCAP1, GNPDA2, RBM6, HSDL2, SEPTIN2, IPCEF1, KIAA1755, BACE2, ZNF391, RGS14, GRHPR, MMP23B, SNRNP25, CASP9, MAPDA, ADAM15, FAIM2, ST6GAL1, ZNF417, WDR11, ANAPC13, MYH11, TMEM18, TAS2R43, NEFH, CCT3, CYP2D6, ZSWIM7, KLHL15, PNPT1, FOLH1, SORCS1, STAU1, FXYD7, RCBTB1, CDHR5, DNAH5, SLC9A3, C1R, P2RX6, TAF1B, LIAT1, PRIMPOL, LRRC19, METTL2B, NEK9, SLC20A1, BEND6, ALDOC, SPDYE8, HEPHL1, STX3, RDH13, SLC25A16, NMB, CAST, FAAP24, TRIM69, NECTIN1, ZDHHC14, PIGP, SYT9, GSTP1, FGF1, GLIPR2, PDE2A, ARV1, DRC8, RAD51C, PPP1R14C, H4C5, CAMK2N2, ADH4, STAP2, PSMD13, TIPRL, CTSF, NPIPB6, ENTPD1, SPMAP2L, RAD52, SLC67A1, SIRPB1, C1QTNF7, CDC16, RAET1G, ZSCAN12, SLC35F5, FGF17, QTGAL, EMC1, ECHS1, MRPS10, GSTT2B, SLC26A11, ACSS3, MOB3C, GSTM3, SLC51A, ERVV-1, TAFA1, TLCD4, STARD10, AGT, CLU, CTU2, MTHFS, TYR, SEMA4D, PRELID3B, ZNF30, ZNF525, RIC8A, PCCB, CLPP, ATP8A2, PCDHB11, PSORS1C1, GEN1, USP40, TCTN2, HEXD, SPPL2A, GNRHR, NADSYN1, HELQ, MICB, WDR91, TMEM187, AP1G2, SPSB2, ASF1A, RNF19A, TMEM220, ZNF554, LTV1, GSTZ1, ZNF718, ZSCAN1, TSKU, NEGR1, PPP6R2, H4C8, ZNF763, CLEC2D, ATP6V1E2, EVI5, POLR1A, EMC9, DPYSL5, DOCK9, MRPL34, FARP2, BCL2L15, ACOX2, MRPL19, TMEM229A, ZNF493, C2CD4A, ZNF793, ZDHHC5, TYW1B, SPPL3, FRA10AC1, C19orf44, CAPN3, SMIM10L2A, IL17RA, TMPRSS7, RFWD3, SNX22, FDXR, ADAT1, POMT2, EXT2, A3GALT2, ATG7, NPHP4, ZDHHC13, ZRSR2, PRKAR1B, ANGPTL4, SNAP91, TTC5, HPF1, NSF, TRAPPC2, DRAXIN, GATD3, CCDC163, CLPX, FECH, EIF2AK1, NUP42, SPA17, OAF, EFCAB13, ACTMAP, PACC1, CISD1, CTTNBP2, MEGF10, GALC, BTBD2, GET1, FAM3A, CC2D2B, TAF1A, ATG10, HRNR, TYSND1, ADORA1, DPY19L2, AMACR, PIK3C3, CDH8, ZNF239, F8A1, CDHR2, NACAD, ADCK1, KAT8, HS3ST5, HLA-DMB, EEF1AKMT3, HEXA, PIDD1, ACE2, EIF2B2, LMCD1, BMAL1, SLC22A4, CCDC40, TTC38, PTK6, LACC1, GREB1L, FADS3, ZNF334, SHC2, STX16, CRTAP, ZNF841, AMIGO1, UBOX5, SLC5A9, LMF1, TSPO, RGR, ZNF534, PNPLA7, SLC39A11, ONECUT2, ERICH1, EIF2AK4, NRBP1, SH3D19, IQCN, PLAT, CPT1B, MAPKAPK3, TIMM10, SLC24A1, SLC27A3, CEP250, SLC35F3, PCBP3, RPN1, ZDHHC15, MAP3K6, POLR1B, SHISA4, PGM2, PDP2, ATAD3B, PCDHA13, TBKBP1, VAMP4, LHFPL6, ERAP2, FLYWCH2, HID1, DECR2, DSCAM, PCYOX1L, PCDHB3, OGFOD1, SPATA20, SAV1, NPC1, FCGBP, FTSJ3, PRORP, HDDC2, ATIC, TAP2, TRHR, NOMO3, PPDPF, APTX, SERAC1, PPIL3, CIB2, KCNN3, TTC12, MTG2, ANKRD44, F2RL1, ENDOD1, TAF7L, LGR4, RMDN1, SPECC1L, RWDD2B, B3GALT6, PRPH, NPAS2, ZNHIT3, AP3D1, TMEM120A, MRPL14, ALDOB, LRRC1, AMBN, RBFA, GNB4, TUBA1C, GAA, CFAP251, DZIP1, NT5C3B, C1QTNF12, C2CD4B, XKR9, TLR4, SDCCAG8, SDSL, NSA2, MMP24OS, COL5A3, IFIT1, SLC35G6, NXN, PROM1, FAM47E, ZNF600, CFAP126, ST6GALNAC2, FCHO2, STARD3, TMEM80, ZNF132, IFT122, STX12, THNSL2, FBXO39, PNMA8A, SMARCE1, RRH, NUDT8, HSPB1, PTPN13, CLDN15, INTS4, ZNF512B, SLC13A4, ETV6, GEMIN4, PLK5, DDX51, COMMD2, KLRB1, PHKA1, UROD, TRIM24, SCP2, GRIN2A, MUL1, ZNF888, LDAF1, FAM240C, OMA1, INIP, SPATA6L, CCDC78, NDUFA8, CREB3L1, LRRIQ3, TFPI, GRIK4, INAVA, CLCN5, WRAP73, WDR6, SPDYE5, CNTLN, DNMBP, THEM4, H4C6, SDHA, SRA1, ACSS1, MPPE1, TMPRSS5, SCO1, SPDYE9, GTF2H2C, CPSF1, ZNF419, P2RX4, MTA3, GDAP1, ZNF382, ZNF624, ITPA, C11orf87, SNX32, RPS2, ZNF808, NEB, PM20D1, ZNF283, PHPT1, ETFDH, NOM1, SPATA1, BAG5, ZDHHC4, TMLHE, AGAP9, GRK3, ASAH2, PTCD1, CHRNA5, CKAP2, NECTIN3, DOCK7, PTGR2, DCBLD2, CDIP1, RBM44, TATDN3, NEK3, GLIPR1L2, TRUB2, C2orf72, LYSMD4, ZFAND2A, EXOSC6, NCOA1, TSPAN15, GNPAT, CCDC74A, SPATA6, ZNF880, ERAP1, APOL4, RCVRN, LDLRAP1, PML, TPM2, RPS26, RCAN1, RHCG, ARPC2, HIBCH, GLDC, SFXN4, GRK4, BET1L, SMDT1, ZNF44, YJEFN3, GALNT2, CNN2, PRKCE, SMC6, MPP2, UGT2B7, MAGEE2, SLC9A8, BBS9, ZNF268, MAML2, RSU1, UPP1, CPQ, PERP, ATP6V0E2, IMMT, RIBC2, DIRAS3, HEMK1, MOSPD2, PDHB, ACBD3, PIANP, MYLK4, HACD1, TMTC1, PDGFRL, SH3GLB2, FZD1, BRK1, CPNE1, ST7L, ATP2C2, HYAL3, MAN2B2, SLC25A24, RPL7L1, UPK1B, SUSD5, FHOD3, SHLD3, ABCD4, ERVW-1, DCTN4, CDC25C, STK31, SYT2, PCDHA11, SORD, LARS2, PAXX, FAH, IL5RA, MRPL45, MDC1, SRR, SLC9A5, ASNSD1, PYROXD2, NDUFA10, SLC39A4, SLC25A34, GALNT12, CDO1, TBC1D32, ARSJ, MICAL1, BOLA2B, EIF3CL, RAET1E, CENPU, RPS6KB2, ZNF483, ARL16, SLC25A32, QSOX2, MGST1, SUMF1, FLT4, NQO2, NEXN, SMAD4, ATP6V1D, RBL2, ATP8B3, BNC1, SOHLH2, CCDC175, OGFOD2, ARMC10, COG4, KCTD20, FOXO3B, PTDSS2, TMBIM4, ZNF266, SRD5A3, MYO15A, SLC37A4, DNAJB4, CIB1, TENM1, GSTM4, APIP, NARS2, SLFN12, MAPKAPK5, BAK1, PTPN7, COA6, HOOK2, INPP4B, IMMP1L, FYCO1, CLTRN, NSMCE3, CCDC25, NNT, RPL17-C18orf32, HLA-G, NBPF3, CLINT1, CSGALNACT2, UQCC1, FIBP, MARK1, SLC38A5, TSPAN10, CGREF1, ZNF83, SPEN, PDHX, TMEM128, RPL30, VPS29, CTC1, RPL13, ASPHD2, ABCC8, NUCB1, USP44, ABCC4, IL6ST, PCDHA9, YRDC, DHRS4, SCG5, DPH3, POLR1D, SUSD1, TARS2, GLG1, ZNF484, NT5C1A, RRN3, SELENON, ZNF69, GTF2H1, DIS3L, GOLGA3, TRAPPC2B, ZDHHC7, ZNF257, STMP1, FANCA, CDRT15, RABGEF1, ZNF559, TRMT2B, H4C2, APMAP, FCHO1, CAMK4, CYRIA, SMIM26, ZNF180, PLPP2, JADE2, C9orf72, CDC7, GFOD2, NDUFS5, SLC37A2, SLC38A7, OPN3, POLR1H, ETV3, PTER, TMEM230, DCAF4, FAM221A, ZNF503

Column: media-11.xlsx-C_CHIR-gene_name
Caption: number of eQTL pairs = 2,025 Vehicle; 2,075 WNT3A; 1,961 CHIR (Fig. 3C–D, tables S10–**11**)
Genes (1446): EXOC3, SCART1, TES, SDCCAG8, PGAP6, ACTR1A, ITPRIP, HLA-C, TMEM230, STK3, SPRED2, SLFN12, ARNT2, ZDHHC4, PNPLA7, NUCB1, NME6, PCDHA9, ZNF268, OPN3, GSTM1, SPATA1, SRP72, VMA21, AFG2B, NACAD, BCL2L15, MBIP, WRAP73, CASP7, EPS8L2, DSC2, NEFH, CATSPER2, XKR9, DNAJB4, TPM2, HS3ST5, PHPT1, SNX22, RGS5, VAPB, TRIM66, MANBAL, MPP2, MTG1, TSEN2, STARD10, ZNF808, BORCS7, CHST3, NPY5R, C19orf44, NPC1, ALDOB, ZNF239, PM20D1, C2orf72, CCDC127, SYT9, SLC13A4, TMPRSS5, KAT8, AMH, NEB, GLE1, CDRT15, TMBIM4, ZNF334, THEM4, DNAH6, RBM18, NPIPB6, UMPS, POLE4, ACOX2, ZNF83, AMIGO1, CNKSR1, POLI, RAB29, STX12, SLC5A9, WDR6, FAM53A, NPIPB13, NDUFA6, IP6K2, ULBP2, TUBA1C, TRAPPC2B, LTBP3, METTL17, FN3KRP, MTFMT, CTSK, SPEN, GSTM3, NBPF26, ENO4, RBM6, ATP8B3, BCDIN3D, ZNF382, PIR, METTL27, MPLKIP, A2M, RPAP1, SRD5A3, IMMT, TFAP2A, RIBC2, STX3, CADPS, TMEM220, LRWD1, NOMO3, NAA80, RHPN2, POFUT3, KLRB1, CCDC171, TOGARAM2, PPCDC, PRH1, GRIK4, CDHR1, KDSR, AP1G2, OAF, PDE2A, MICA, NPRL3, NAPG, RBCK1, KCNIP1, DDX60L, TTC38, TRIP4, PSMB5, GPR108, SLC25A16, PCDHB3, MGST1, PPP1R14C, ZNF132, NMB, DMAP1, GPSM2, ETFRF1, PPIL1, AKNAD1, NECAB3, FXYD7, ABCC8, C1R, CSGALNACT2, SLC37A4, TRIM69, ZDHHC14, BAG5, SCN4B, SAXO2, CDK10, OSBP2, MUL1, SLC20A1, PCDHA11, CD46, ZNF180, ADH5, PIGG, FEZ1, THNSL1, ACTR8, NEK9, HYAL3, ENGASE, SUSD5, ZNF841, SYCE1L, SKP1, TAF1B, CTC1, PTCD1, SPDYE8, FIBP, POMT1, TOP6BL, TBC1D32, CYP4F11, MAGEE2, PCOLCE2, SLC9A3, CHMP3, MZT2A, LRRC37A, IFT122, GRK3, SMAD4, KNOP1, PTAFR, CFAP58, ONECUT2, CYP2D6, THNSL2, SGIP1, MYRFL, LHFPL6, CLCN5, SAR1A, LPXN, TTC32, LDAH, LILRA6, RCN3, GPX2, EXOC2, CTXND1, ULK2, DHRS4, WDR47, MYO1G, SCN2A, EEF1AKMT3, CXCR6, PRPH, MEIOC, ZNHIT3, SPIRE2, ZFAND4, SELENOF, SORD, SLC35C1, BPHL, DDO, MMUT, NUDT13, SH2D1B, HSPB1, GPR171, ETV6, CCDC40, ERICH1, OTUD3, FOLH1, CPNE1, ZNF559, GTF2H2, SLC27A6, MAPKAPK3, CSNK2B, NSMCE3, IQCB1, PDP2, SLC35F3, BOLA2B, RHOQ, HPCAL4, ZNF550, BAK1, F8A2, PML, CIB2, YRDC, TRAPPC2, SMIM10L2A, GNPAT, ALG11, GSTP1, YJEFN3, SHISA4, GRK4, PLEKHA7, BBS9, SUMF1, GINM1, DOCK9, AP3B2, HLA-DMB, AK9, MOSPD2, SOD2, TRIM32, ALDOC, ERVW-1, PRKAA2, GTF2H5, XPC, HLA-G, VN1R1, ABCD4, HYCC1, IRAK1BP1, LILRB3, ULBP3, KLHL15, CIROP, ZNF587B, UBA6, PILRB, DNMBP, SLC22A4, CLN8, GAB2, NSUN4, PDE1C, NUDT10, AQP11, PTER, NUDT8, CLBA1, CHL1, AXIN1, STK4, BEND6, IL27RA, PHKA1, PPDPF, STX16, TNFRSF13C, ADAM15, ARR3, PDK3, TARS2, IL12A, A3GALT2, HPR, GAA, INAVA, RGR, STAT4, FLYWCH1, OGFOD2, MED21, CHRNA5, TDP1, SMC4, PDHB, SLC9A5, UNC5CL, LDAF1, INPP4B, CCDC25, PSTPIP2, SNX32, RPL30, PKDREJ, C1orf216, CENPW, NT5M, NOM1, C14orf119, WDR86, NECTIN1, UBOX5, ACCS, SRGAP2C, TTC5, WIPI1, KANSL1, ADA, WDR91, LIAT1, GSTM4, MRPS21, ACTMAP, PCDHGA6, PABPC3, AP3M2, CAMLG, FTSJ1, ACAD9, SERPINB10, AMACR, SPATA20, APMAP, PPIL3, STK32C, MRPL34, SLC18A3, IPCEF1, FADS3, ZNF793, SLC24A1, SPMAP2L, DAB1, PRSS55, PSMD13, CAVIN1, EMC1, VEGFD, FYB2, SMDT1, CAMK4, IFT88, CMTM3, RNPS1, SHPK, RDH13, TET2, EPM2A, NXN, TAFA3, TATDN3, RRH, GNRHR, CDC25C, B3GALT6, SPDYE9, NSF, MAP3K6, NMRAL1, PIMREG, ARPC2, FCGBP, LRRC1, GALNT12, MTPAP, SLC35F5, ARHGAP26, FAT2, ZNF512B, SYT2, CIB1, LRPAP1, COL5A3, HEPHL1, RCAN1, FRA10AC1, ZNF320, FAM47E, MSH3, CDHR5, CNN2, PCDHB8, GLIPR1L2, SPATA6, IVD, RMI2, RWDD2B, RPUSD3, SLC35G6, DDT, FANCA, SLC5A6, DECR2, JADE2, CDH8, UGT2B7, PRELID3B, DENND2A, SPPL2A, LCA5L, DDX20, ADORA1, MFGE8, TLR4, SVBP, PRPSAP2, RDM1, SCG5, LGR4, HRAS, RPN1, RRN3, ORMDL1, CKMT1A, TFPI, FAH, LZTR1, NDUFA8, RNASEL, CGREF1, FYCO1, EMC9, STK36, UPP1, PTK6, LDLRAP1, ARV1, INTS4, TMPRSS7, SLC22A23, LRRC37A2, SLC67A1, DEMA1, ZNF747, ACE2, AKAP3, FAM135B, NSA2, SPAG1, CRTAP, HIBCH, TBCE, RPS2, CASP8, HEXD, RIT1, DNA2, RITA1, DHRS4L2, RBL2, TMEM258, TRANK1, TRUB2, NPNT, CDC34, THY1, SYT3, HAUS4, FHOD1, MTA3, SUSD1, SCO1, ANKRD18A, ECHS1, KANSL2, ETFDH, HFM1, ACBD3, PDCD6, TBC1D7, COG4, F2RL1, RCVRN, FHOD3, TMEM26, NADSYN1, CARS2, NUP160, STK39, PNCK, DHRS7, XXYLT1, FNIP2, CCNDBP1, TAP2, ARPC5L, SLC35A5, LYSMD4, SLC39A4, ZNF30, RIC8A, SMIM26, HRNR, CNTN4, FTSJ3, TAS2R43, LRRC19, NUDT2, KIF6, DDTL, GLIPR2, ANXA5, CLDN4, ZDHHC5, SCAPER, DUS3L, GPC1, ARFGAP3, ABL2, CREB3L1, SPA17, HDDC2, F8A1, TIMM10, SHLD3, ZNF100, MICB, GALNT3, PYROXD2, SLC25A24, TTLL4, QSOX2, HACD1, LGMN, ADH4, INTS1, RBMX2, RBM23, CLINT1, LY6G5C, ANKRD53, ZSWIM7, CTSS, WASF1, PDZRN3, METTL26, MRPL14, GOLGA3, ENDOU, H6PD, PIDD1, GLDC, OGFOD3, GLB1, MRPL19, NPM2, SLC16A13, LONRF1, FZD1, DOCK7, CC2D2B, ZNF483, NOXA1, EIF2AK4, PRIMPOL, ATAD3B, HPF1, CCDC188, CEP250, CYTH2, FAM221A, WDSUB1, TACR2, AMBN, ZSCAN1, RPS23, C1QTNF7, AGAP9, RAD51C, STMP1, ERVK3-1, PEX6, ERCC2, EFHC2, RBBP9, ZNF568, ZNF415, PLGLB1, LPAR4, FOXRED1, FBXO32, HSPA12A, STK31, EIF1AD, NPS, VPS29, PAPSS1, HSPBAP1, PRAG1, ZNF69, PTPN7, TMPRSS11D, ZNF845, CTTNBP2, PPP6R2, CYB5R3, RPS6KB2, GCFC2, MCM6, ASAH2, SCAMP5, ERAP2, H4C8, SETDB2, RBFA, BACE2, EVI5, VPS16, CABLES2, SLC28A2, GDAP1, CCDC78, C16orf96, AS3MT, RABGEF1, QTGAL, NOSTRIN, TMEM232, ZNF554, BMAL1, SYT14, MICALL2, TTC23, PLAT, TMEM243, TCTN2, SNX16, ABCC4, SYN3, DSCAM, CRYZ, LYNX1, ATP8A2, ZRSR2, SCARF1, PDXDC1, FBXO39, L3HYPDH, MOB3C, TXN, COMMD2, SORCS1, FZD7, SHROOM2, NAAA, NPHP4, ZNF253, CEP41, AP3D1, ZNF682, HAUS2, SNAPC1, THSD1, C19orf53, KCNK12, DPYSL5, TMEM80, VAT1, GSN, UFSP2, PNPT1, SLC51A, KIAA1755, HAPLN3, DCTN4, ITGA9, MAP6D1, ST6GALNAC2, PXDNL, TBCK, PRKD2, H3C13, H4C5, ATP2C2, BDNF, GTF3A, PLXND1, ACOX1, CAT, UBXN2B, PTDSS2, RAMAC, SELENON, ZDHHC15, HEBP2, IL6ST, YTHDC2, DCAF16, ABCB4, ATIC, DNPH1, SIRT5, GOLM1, FARP2, ATP6V1E2, AP4B1, MROH6, C6orf62, TBC1D8B, ENTREP2, CCDC163, KCNN3, NMRK1, ZNF718, POLR1H, KHK, C2CD5, ZNF696, PWP2, HSPG2, HEXA, EIF2AK1, ANKRD44, POLR1A, HOOK2, SMU1, OSGEP, MRFAP1L2, LMCD1, TIPRL, NQO2, RGS14, ERVV-1, RAET1G, RAPGEF3, LGI2, TMEM38B, EIF2AK3, ADAT1, KDELR2, LYRM1, NOTCH2NLR, ERICH6B, CLCN4, ZNF514, ZSCAN12, ACSF3, SMIM3, LIX1, CTSO, MARK1, RCBTB1, FAIM2, ENDOD1, USP40, EXOSC6, RFT1, SLC36A1, ST6GAL1, TTC27, KRI1, DPY19L2, SAP25, CCDC7, GRTP1, SHTN1, ACOT4, CPQ, FCHO2, NUP42, YIF1B, SHC2, CYP2E1, POLR1D, ZNF215, GFOD2, PTGIS, RPL36AL, CLSTN2, GALNT2, CLDN15, MPPE1, ZNF624, S100A13, DCAF4, TEX261, GALC, SLC18A1, ROPN1B, VAMP4, APOL4, UXS1, ATP6V1D, CCR1, NEK3, ZNF503, TPPP, DIRAS3, ZNF888, MCM9, ZNF525, TSPAN15, MRPL27, ATPSCKMT, C9orf72, USP44, ZSCAN23, SLC37A2, RMDN1, CLU, ABHD12, ARAP1, ETV3, DIS3L, IRAK3, PSORS1C1, METTL2B, LYG2, MGAT5, PROM1, CASP9, SERAC1, CLTRN, SLC9C2, ERV3-1, OVCH1, MED28, NPIPB12, ZSCAN21, VTI1B, ZNF534, PERP, MC1R, RFWD3, NEGR1, RNF19A, FNTA, EXT2, TMEM14C, NBPF3, GPR161, SLC27A3, ASF1A, SHROOM4, ZNF786, CRYBB2, MYH11, TRIM45, AGA, BNC1, PLCB1, PIP5KL1, PRH2, ZNF484, SPATA6L, FAM227A, RPS26, SLC38A5, MTUS1, NAPRT, TRMT9B, GREB1L, TBKBP1, CEMIP2, MRPS10, ITPA, DHFR, PCYOX1L, CDC16, FLT4, XRCC1, RAB15, MRPL42, FAM194C, RHBDL3, TMEM254, COG6, WFIKKN1, MRPL45, MRPL39, VMA22, FGF17, CKAP2, ENDOG, C15orf40, POLR1B, HEMK1, CEACAM1, RBM19, JAG2, SH3GLB2, DPH3, TRMT61B, CNN1, OAS3, FBLL1, ZNG1A, EXOSC1, P2RX6, PJVK, FAHD1, NPR2, ZNF232, ZNF25, PCDHA13, TRIM5, ZNF600, OGFOD1, GNB4, EBPL, IFT46, ZNF880, TYW1B, RAD52, RPL7L1, HADHB, BRK1, GNPDA2, GNG12, NT5C1A, CORO7, ZNF211, IFI27L1, MORN4, C2CD4B, FPGT, IL17RD, BCLAF3, TYSND1, GNAL, CDHR2, SNAP29, GP6, SOHLH2, FRAT1, ARL17A, NUDT14, BTBD2, MECR, HELB, LMF1, CLPX, NAGA, LARS2, NRBP1, ZNF417, ULK4, GATD3, ZNF626, ASRGL1, CAST, TMEM229A, NECAB2, CENPU, FAAP24, ALDH1L1, NLRP2, PAXX, KCTD20, ASL, GRIN2A, ZNF763, ZFP30, PIGB, AGT, PLPP2, TK2, DNAH7, NDUFS5, SPSB2, SURF1, ANXA7, PANX2, PIN4, SDSL, HID1, COLEC11, ZNF257, TRHR, ZDHHC13, CCDC159, EIF2B2, IL2RB, PM20D2, CTBS, SLC38A7, RSU1, SART3, NNT, FURIN, NCOA1, CTU2, ATG7, APOC1, ATG10, ASNSD1, SCP2, NDUFA10, LHPP, TPST2, NPIPB11, ZNF492, DDX10, IGFLR1, TSKU, SLC41A2, HELQ, ARMC10, DNPEP, BST2, RHCG, ASB12, PROCA1, DNM3, SRA1, ANAPC13, MICAL1, PDHX, BKGD, NPAS2, SPIDR, POMT2, CMTM1, CYP4V2, SPP1, MMP24OS, TMEM18, GTF2H1, RPL13, AKR1C1, C11orf87, IL17RA, STARD3, TP73, LRRIQ3, MBTPS1, LBH, APOBEC3F, NUAK1, OSBPL3, LGALS1, ZNF713, DYNC2I1, RASGEF1B, P3H3, DZIP1, SAV1, CHRNB1, MROH8, ABHD8, BET1L, SLC9A8, GUCA1B, F8A3, SRR, DCAKD, PDGFRL, TSPAN33, PLEKHG5, TRAPPC4, SEMA4D, IFIT1, SYT5, PPFIA2, DNAJB12, TMEM120A, TYR, MAPDA, DNLZ, GSTZ1, ZNF283, GET1, CCDC175, ADAM11, ALKBH3, NDRG4, RAPGEF1, ACSS1, PTGES3L, ADCK1, SETD9, SPATA7, CPSF1, TRPM4, CCT3, NTAQ1, SLC1A6, EFL1, TENM1, SIRAL2, PRKCE, EFCAB13, TMC5, PCDHB11, MAEL, TMLHE, ERC2, BTN2A2, CLEC2D, CDO1, GOT2, ITGB3BP, FGF1, HEATR1, PIK3C3, ZKSCAN5, COA7, TMEM8B, MLC1, MXRA7, C6orf118, LRRC34, ARTN, TRABD2A, PRORP, PGM2, COA6, CCDC57, ALG1, NSUN6, INVS, ZNF304, IFFO2, TMEM59, RIOK2, ATP10D, CNTF, DRC8, H4C2, FDXR, SMARCE1, PLK5, WDR31, SFXN4, MAPT, PPIL2, GATC, H4C6, GEN1, NAA38, SPDYE5, GSTO1, TOR3A, GRHPR, LEPR, P2RX4, NCKIPSD, LRIT3, TMEM187, SPPL3, CDC7, HPCA, ZDHHC7, SIRPB1, DRAXIN, PCBP3, NT5C3B, NTPCR, ENTPD1, COL16A1, PIANP, RABEP1, NOTCH2NLB, CAMK2N2, SH3D19, NATD1, RBM43, NARS2, WDR11, STAP2, TMPRSS11A, IL5RA, PIGP, ZNF493, NUP88, TAF1A, SH3PXD2B, NAA16, MADD, LIN7A, PTPN13, CFAP126, NUF2, SLC25A32, AARD, RBM44, FCHO1, LRRC43, MTHFS, ZNF419, TMTC1, DZIP1L, ZNF266, SDHA, GRAMD4, TAF7L, HLA-A, BEX2, CHURC1, GLG1, C1orf50, OMA1, NECTIN3, EFHB, NDUFB2, ACER3, PUS10, DDX51, ATRAID, DDX55, KNDC1, MMACHC, BRCA1, KIAA0825, STAU1, ZNF44, TLCD3A, S100A16, CFAP251, MRPL51, ALS2, RAET1E, C2CD4A, FECH, STYXL1, FOXO3B, ARSJ, B3GAT2, WDR18, NVL, PRKAR1B, SLC26A11, SNRNP25, ARL16, MATCAP1, CPT1B, GTF2H2C, ACP6, SRD5A1, LONP2, RPL17-C18orf32, DCBLD2, INIP, TRIM24, UCP2, CHST15, MAPKAPK5, SH3BP5L, ARNT, ADAM32, MAML2, ZFAND2A, TAS2R31, CLPP, DISP2, ANGPTL4, CCDC122, LANCL3, THBS2, MEGF10, SREK1IP1, FDX1, LACC1, TSPO, SEPTIN2, SEC14L1, PPIE, CPSF2, SPDYE13, MTCH2, CDC42EP5, SLC25A34, CNKSR3, TAF1C, CABCOCO1, MRPS7, ACSS3, CISD1, RPL29, ST7L, FAM240C, SLC19A3, SPECC1L, GPATCH2L, UPK1B, TSPAN10, SLC25A43, CNTLN, PNMA8A, ATP6V0E2, AJAP1, CPT1C, ZNF391, XRRA1, CLHC1, MYO15A, NDRG3, NELFB, GEMIN4, CCDC74A, POMZP3, CAPN3, FCGRT, SLC26A7, PCCB, TMX1, HLA-F, MMP23B, MYLK4, PIM3, C1QTNF12, STEAP2, CCDC32, LARS1, CCDC116, MRPL43, MAN2B2, MLXIP, C5orf63, SLC25A51, ERO1B, AHCY, TOX2, TRIOBP, FGFR4, ZP3, ABCA12, MDC1, CALM3, SLC25A41, NPIPB3, DCXR, LRATD1, PTGR2, CDIP1, MAP2K2, PCSK1N, TOMM7, UROD, TOMM40L, CYRIA, POP5, LTV1, EIF3C, IMMP1L, EIF3CL, PSMD5, PLAAT3, CDS2, KLK14, HSDL2, TAFA1, GSTT2B, SMC6, SLC39A11, ASPHD2, MASTL, TLCD4, C4orf54, IL17RB, PAX8, ALDH8A1, MTG2, ZNF135, UQCC1, IQCN, RIPPLY2, APIP, FPGT-TNNI3K, FAM3A, TTC12, NEXN, LCLAT1, TMEM128, ERAP1, CAPN2, ABCC9, GABRB2, TRMT2B, MRI1, PACC1, ALDH7A1, LRRC23, TAS2R14, ATP10A, APTX, CXCL16, H2AC13, FLYWCH2, CTSF, QRSL1, SSR1, PRMT7, ZNF500, OSGIN1, YBEY, SNAP91, SPATA22, AQR, DNAH5, RGPD8

Column: media-17.xlsx-A_Vehicle-gene_name
Caption: chromatin accessibility and gene expression, also as found in our previous work (fig. S11, **table S17**)
Genes (435): TTC12, SKIC3, MEGF9, YBEY, CPT1C, SLC35F3, OAF, MAPK13, KTN1, NDUFAF2, CPNE1, LBH, NSUN4, MICAL1, L3HYPDH, PLEKHA1, ATP23, GPR156, PLCG2, MRPL51, CAVIN1, PACS1, MAPKAPK5, SGIP1, MTA3, CLDN4, IFITM3, FYB2, ZNF493, DNAJC8, ZNF718, CA12, ERV3-1, CPT1B, GRTP1, RGL4, SHTN1, SNX5, TSBP1, LGALS1, MTUS1, PPP1R14C, ACSS1, RPS26, MZT2A, ST6GALNAC2, PNRC2, ADH4, SND1, MUC20, ZNF124, ZNF415, ARPC2, YDJC, IHO1, MED28, MAEL, TES, EPHX4, BCL7A, LACTB, PNMA8A, S100A16, PDHB, TNN, QSOX2, DZIP1L, ULBP2, CRYBB2, PDGFRL, GNG12, RAD51C, ZNF808, LRRC37A2, FAM221A, MMP24OS, PERP, HACD3, SMU1, SPATA1, SLC13A5, NBPF3, THAP5, ERVV-1, MRPS10, ENDOD1, CLBA1, DBX2, ADH5, ETHE1, DDT, KIF6, LIAT1, FDXACB1, STK39, MAML2, BKGD, ERAP2, UGT2B7, RASGEF1B, SLC24A2, MLC1, AP1G2, TDP1, STX3, SPINK2, CD151, APOL4, GNAL, UMPS, MMACHC, ZSWIM5, U2AF1L4, ZNRF2, NEFH, SLC45A1, HFM1, C2CD4A, RTP5, SLC2A11, PCDHA11, CTC1, NAA80, ZFHX3, FLT4, ATP10A, ACVR2A, FAM227A, GRAMD1C, CNMD, MRPS9, BACE2, MTHFS, ZNF334, MRPL42, GTF2H5, FLNB, ZSCAN12, STAMBPL1, WDR86, RHPN2, ADAT1, SLC37A4, MRPL40, JAG1, POMZP3, SHC2, FTSJ3, NAPG, CHST8, SLC35E4, CTSK, TMEM243, ANAPC13, ARNT, CCDC122, GSTM3, NAPEPLD, ZNF391, CIAO3, RHCG, PM20D1, DPY19L2, ASPHD2, UPP1, FBLL1, HS3ST5, DPYSL5, PGM2, AP4B1, BEGAIN, CCNDBP1, CREG1, SLFN12, MFGE8, BIRC7, C4orf54, ZNF229, ITPRIP, SULT1C4, PRKAA2, GSTZ1, ZNF266, LRRC23, GPR180, RIT1, VRK3, SMIM3, NUDT14, SLC16A13, GAL3ST2, TMEM232, ADA, WDR18, DZIP1, CNKSR3, MFSD6, CCDC163, NCAN, MXRA7, SHISA4, C1QTNF6, NPRL3, STK31, NIPAL3, SCAMP5, CYP4V2, PWP2, QRSL1, MYO15A, DCTN4, ARL17A, AFG2B, NRCAM, LTBP1, NUDT13, INPP4B, VN1R1, DNAJC22, RNF19A, OSBP2, BAG5, TTLL4, ATIC, LAP3, ATP6V1D, ARPIN-AP3S2, ANKRD18A, ATP8A2, LGMN, ZNF568, FAH, KANSL1, ZNF503, SORCS1, CLDN18, METTL27, TNFRSF13C, HYCC1, ULBP3, CHST15, DIS3L, PCDHGA6, HLA-F, TRIM66, SORBS2, WASF3, SIRT3, SESTD1, AGT, ITGA6, PIGB, NEK9, C2CD4B, GPC1, CCR1, C5orf63, PNPLA7, CHN1, IQCN, IGFLR1, IP6K2, RIPPLY2, POLR1H, TUBA1C, SPA17, ZDHHC5, FAIM2, NECTIN3, DAB1, DDX10, POFUT3, SHF, SLC35G6, ALDH1L1, MAP6D1, GPSM2, SIRT5, SLC36A1, RBBP9, ATG10, GLIPR2, HYAL3, RAD52, GLG1, CDO1, CNTN4, LIN7A, SLC19A3, NMRAL1, KCNH1, THY1, ST6GAL1, DPYSL2, SPATA6L, TSPAN15, DOCK9, ZNF469, NDUFA10, CDC42EP5, GAB2, SIGIRR, GRAMD4, SMIM26, MAPT, ACBD6, ZFP30, HPCAL4, ZNF483, H4C6, PDHX, CYRIA, CLHC1, SETD9, CHL1, GP6, ZFAND2A, HEBP2, CHST9, SEMA3A, FTCD, KIAA1755, KCNJ12, POLI, SCG5, LRRC37A, AKNAD1, PCDHA13, LIX1, THBS2, KLF15, CCDC14, ENTREP2, ZSCAN1, AQP11, CPSF2, KCNK10, ABHD6, SNRK, EIF2AK1, PDE2A, NACAD, MPP2, LRRC19, DSCAM, ASAH2, SPAG1, RMDN1, FLOT1, SOD2, NAAA, FAT2, CC2D2B, NT5C1A, NDUFA6, TOGARAM2, ABCB4, ABCD4, MFAP3L, P2RY1, TRIM37, IFFO2, SLC18A1, PAX8, SLC26A1, SCP2, SIPA1, AMIGO1, RAB17, ALDH7A1, MGST2, THSD1, ACCS, ZNF69, CARNMT1, ERBB3, FBXO39, WDR6, IL17RD, ATP1B1, SERPINB10, STK32C, GYG1, MICA, PRKCE, EFCAB13, FBLN7, CTTNBP2, CLDN12, CKAP2, NPR2, ACSS3, NDUFS5, OAS3, CRTAP, NCK2, SPATA20, TSPAN11, THNSL2, RGPD5, DAG1, HAPLN3, P2RX6, ZNF669, GATD3, SH3PXD2B, NKAIN4, ACTR1A, ARRDC1, GRIN2A, KLHDC7A, ARPC5L, GRK3, AMACR, NME6, CNTNAP3, DNAJA3, PYROXD2, S100A13, RWDD2B, PXDNL, PSMD5, MICB, ALDOC, MRI1, C19orf53, SLC26A7, NARS2, PCDHA9, GPR108, COG6, KCNN3, TOX2, CNOT9, PKDCC
